Paper: PMC3288713
Gene lists read by software from the paper's tables and supplementary files (Rummagene). Names were converted to human gene symbols, whatever the organism studied; row order is not kept.

Column: v1.xml-Table_1-Gene
Genes (7): TNFSF10, CCL2, NOS3, ICAM1, BCL2A1, SELL, MMP9
